Source: Rummagene, which extracts columns of genes from supplementary tables. Genes are given as human symbols even where the study used another organism, and not in the table's order.

Genes (6): CREB3L2 DLX5 MED13L RGS7BP SLC37A1 VARS1
Column: dgac553.nxml--Unnamed_6
Caption: that the intervention itself was not associated with strong effects in cord blood DNAm. **Table 3**  Associations between the intervention and the top 10 individual CpG sitesGene symbolSLC37A1RNF103; RNF103; RNF103-CHMP3CREB3L2ESRRG; ESRRGVARSMED13LDLX5PRCD; CYGBRGS7BP

Paper: PMC9759168
